Source: Rummagene, which extracts columns of genes from supplementary tables. Genes are given as human symbols even where the study used another organism, and not in the table's order.

Genes (27): B2M, BRCA1, CCL5, CD274, CT45A1, CXCL10, CXCL9, HDAC1, HLA-A, HLA-B, HLA-C, IFI44, IFNB1, IFNG, IFNL1, IFNL2, ISG15, MX1, OAS2, OASL, PARP1, PSMB8, PSMB9, SPANXB1, STING1, TAP1, TAP2
Column: ADVS-12-e07904-s001.docx-3-Target_gene

Paper: PMC12591105
